Paper: PMC12221648
Gene lists read by software from the paper's tables and supplementary files (Rummagene). Names were converted to human gene symbols, whatever the organism studied; row order is not kept.

Column: main.nxml-Table_1-Gene
Genes (23): AP1M2, ASF1B, BIRC5, CCNE1, CLDN3, CLDN4, ELF3, ESR1, GINS4, GRB7, KRT7, LEMD1, MECOM, MEX3A, MUC1, PAX8, PLAGL2, RAB25, RCC1, REN, SLC44A4, TSPAN1, WNT7A
